Gene lists read by software from the paper's tables and supplementary files (Rummagene). Names were converted to human gene symbols, whatever the organism studied; row order is not kept.

Genes (12): BPI, A2M, CAT, SOD1, ATP1A1, CCL2, NQO1, SPP1, TLR7, TLR8, PRDX4, PRDX2
Column: OpenVetJ-14-370.nxml-Table_3-Primer; OpenVetJ-14-370.nxml-Table_4-Gene

Paper: PMC11018405
